Paper: PMC9263319
Source: Rummagene, which extracts columns of genes from supplementary tables. Genes are given as human symbols even where the study used another organism, and not in the table's order.

Column: main.nxml--Biomarkers
Caption: months after discharge in patients with AKI and those without AKI are shown in **Table 3**  Correlation between urine biomarkers, UCr and UOsm, during hospitalization and at 3 mo after dischargeHospitalizationAKIUCrKIM-1IL-18MCP-1AlbuminNGALYKL-40UMOD
Genes (6): IL18, HAVCR1, CCL2, UMOD, CHI3L1, LCN2
